Gene lists read by software from the paper's tables and supplementary files (Rummagene). Names were converted to human gene symbols, whatever the organism studied; row order is not kept.

Genes (6): LOXL4 LOXL3 LOXL1 LOXL2 GAPDH LOX
Column: Table1.docx-2-Name

Paper: PMC12014642
